Paper: PMC10104878 (part 12 of 99)
Source: Rummagene, which extracts columns of genes from supplementary tables. Genes are given as human symbols even where the study used another organism, and not in the table's order.

Column: 41419_2023_5788_MOESM3_ESM.txt--Unnamed_45
Caption: on five independent GBM expression datasets for all the human TFs [33] (Supplementary Table **S2**)  Supplementary Table S2
Genes (1032): GYS1 LIMD1 ARPP19 CD2AP GOSR1 TBC1D22B ROBO3 NETO2 IRAK4 TBC1D9B PHKA1 DDX1 CAPN13 EIPR1 ZNF180 EXO5 TMEM186 MED12 PRDM4 OR4D2 PEX1 NXPE4 ZNF35 BCAN TRPC4 DPT ZCCHC14 CINP TTC9B TRADD OSCP1 BRME1 IGFALS HES1 CLASP2 SRRT ZNF583 NKPD1 BMP15 SLC35F6 TRANK1 CLCN5 ZNF675 NAA11 GRK4 ZNF304 H2BW2 NOP56 TCERG1 SNED1 AOC2 ANTXR2 CELA3A OR2M5 CCL5 ARNT2 TNFSF10 HYOU1 SPI1 BLTP1 CCNP PMEL FTCD TRMT112 BLTP3A NOL7 LHX1 NME7 C17orf75 OR12D3 BTN1A1 COL1A2 KRT17 IQCF1 C2CD3 DDX27 MYLIP SETD2 CNOT6L FGFR3 PCBP4 ZNF625 NKX2-2 ARG1 ILF2 ARMCX4 WIPI1 ITIH2 PTPN14 SUGP2 PRDM13 ABAT SS18L1 NR1H2 NUP35 ARL11 TAF4 SMARCA2 HES5 SYNE3 SEMA6A CHRM1 NCOA5 OSR2 CDSN NFRKB ZNF510 PRRC2B SLC25A24 HACD2 CEBPE COMMD10 CHAT PSME3IP1 DCP2 MAU2 ESX1 MAML2 FLRT1 ASTN1 ZAP70 PHF12 LCT ZDHHC22 RRAS CHERP BCAS3 HFE ABL2 SEC61G CAPN6 TMEM101 MCTP2 CARNMT1 ZNF114 DNAJC1 ZNF671 CA9 ZNF223 PHF10 ARHGAP27 CRKL PEMT CSTA RFXAP AASDH DDX52 ZSCAN31 CPSF1 PTMA ADAMTS12 CRB1 ADGRG1 PGLS ST18 ZSCAN9 IL15RA FST SNX20 GTPBP2 ZNF563 NXPE1 ANO8 MYOZ3 SLC35A4 ZNF25 RGS16 RFPL2 SMG6 ZNF45 KLF15 GCK DENND11 TMEM255A KLK3 TNS4 SLK HECTD4 PLD5 FANCI E2F6 RFX3 APOBEC3C RBMXL2 ZNF264 CSNK1D PKD2 YLPM1 ASCL1 GSC2 SRRM2 DBR1 KRTAP12-2 RABGGTB PTPRZ1 TCF7L1 SEC16A KCND3 ASF1B TRAPPC2 AGAP2 RNF166 PRKX KRT2 SH3BP5L NCS1 MEGF8 ATXN2 HDAC5 PNISR TM4SF18 MYL11 HEY2 GDF11 ZDHHC19 FGFR4 SIAH1 TMEM74 ABCG4 SREK1 EFCAB14 ALPP PIH1D2 S1PR4 UST PYY MAP4K3 ERC2 RORA NEUROD1 WFDC13 FZD10 MCM4 E4F1 LECT2 KRTAP4-7 ACAD8 KLK11 ALG10 USP40 GGT7 RDH12 PIGR SLC25A45 TESMIN CRTAM CACNG5 ZNF302 ZNF227 HTR3A CST8 SLC17A8 CRYAA IDUA WDHD1 UBR3 PEG3 RFX5 POU2F2 MED13L CXCL14 CBX7 TRIP12 INTS9 PTOV1 TYK2 HCN4 DUSP8 MAP4K5 HSBP1 PPFIA1 NT5C3A TSNAXIP1 RBPJL ZNF134 BUB1B EZH1 SPATA2L ZNF138 ARG2 CLDN9 SNX17 ZNF226 SOAT2 TRAPPC2L RAB2B CDK2 ASB10 IL17C COL4A2 HPD GIMAP6 FRS3 ZKSCAN7 ARHGEF7 FAM193A COL12A1 ZNF212 IFNGR2 NLGN4X ZNF253 GLTP GTF3C5 IL23R FYN CAB39 LCE1F PIAS2 PID1 TPX2 TRMT2B RUFY1 SGPL1 SPINK4 ZNF490 ESR1 NR2C1 ZNF644 SIKE1 BRWD1 EMP3 PDXK CHD7 SERPINB1 THOP1 ZNF573 RELA MUC15 TFPI ADNP ZNF548 MORC3 MIB1 CTAGE1 ALDH1A2 G3BP1 SLC8A2 RFC3 DRD2 LCN1 CREB5 AFF4 DLGAP2 ZNF549 CTCF BAHCC1 RARG MPIG6B ZNF211 BHLHE22 C20orf96 CPT1B DNAJA3 MRPS21 KRTDAP FUS LIN37 POLE2 VGLL3 ZNF615 ARMC6 BTBD2 TIMM17A GJA9 NPAT PHOX2A ZNF618 ARHGAP33 ALDH3B2 RNF208 MME CEACAM1 TMEM208 OVOL2 FEM1C TOX3 MYL5 NNT RNF207 MMP20 ANKMY2 SPATA16 NTN3 SHPRH PYGO1 ZNF221 SYCP2L SLC17A4 ZNF263 GUSB CPNE4 ADORA3 MLC1 GLRA1 TSPAN7 USP9X ZNF197 CCR1 EEF2 UGT2B15 ATP13A1 POLR1B TEP1 CANX ZNF37A MEX3B HMGN1 PRKCG P2RY14 JAK3 HNRNPUL1 INSL3 MYH15 NDUFS5 DNAJC16 ACTL8 TAF1D ZNF426 ATP7B SH3BP5 TMCC1 KTI12 MORC1 CNOT8 ZXDB CTSC LGR5 MAZ CLIC1 GRID2 CLSPN IGBP1 CDX1 SHLD2 ZNF711 KYNU DNAAF1 KISS1R INHBC KIAA1191 MGA CSTB CDIP1 CCDC42 INTS6L ANKFY1 COPS7B UBE2J1 SMAD4 INTS8 H2AX PDGFRB RALGAPB OLFML2B HOXD8 NCEH1 NR3C2 AKAP1 PRODH2 KPTN CCDC137 ZNF177 CASKIN2 UBE2G2 KCNE4 YAF2 SKI TSLIG3C MEX3D ZNF219 PPP4R3B NT5DC3 P2RY12 CIC FCRL5 HES2 TRIM47 SDSL PDHA1 TCF12 FOXL1 CEACAM7 ANXA10 RDH10 HNRNPDL MICAL3 ZNF700 HSPB9 PRRC2C MAPK6 ABCC2 USP4 FBXO42 CBX4 SOCS2 LIPG UCK1 TRMT1L KRT24 DPEP1 TIGD2 PPP1R3B TIAL1 SIT1 HNRNPH3 HEPACAM ZNF561 PRRG2 GLCCI1 ESRP2 HOXC10 EMC2 ZFP2 USP21 REST MMUT COQ8A CLDN16 HAUS5 GPR157 CPT1C ZNF473 SOX2 WSCD1 CTDSP2 POGZ HTR3B NT5DC2 C11orf68 DNAJC3 UPF1 ETV1 TSNARE1 SYT13 KANK2 COPS6 DRC8 LIPE GBA3 ARTN SMAD6 TMEM168 SH2D2A NDUFAF1 ZNF441 STRC PLXNA4 BCORL1 ZNF579 MIA2 NSUN7 TRPS1 ZNF701 MGAT5B WDR91 SP110 MTA1 PLAT GPR150 KANK3 ACTR3 SLC22A7 PCED1A PCDHAC1 PRICKLE3 GAL3ST2 ZDHHC15 ZNF577 PCNP ZNF141 SLC11A1 CDK13 POLR2B HS6ST1 ISCU NSRP1 CDKN3 KSR2 DVL1 ANTXR1 LHX2 TBX6 FOXA2 PHF2 ZNF117 SPEN GMPPB SIRT1 CHST15 KLK2 ASGR2 RHOF PPP1R14D AQP8 FUZ PARD3B ADCK1 DHODH ZNF491 GET3 ENTPD8 DRC3 SNAPIN RORC SPC24 RRH ERCC6 KMT5B CLEC3A KIDINS220 CPT1A BRD8 INTS13 TSC22D4 NAGPA VCAN PRKCI ADAMTS1 TMEM140 P2RY4 STRAP KRTAP11-1 RBM19 GANAB MAGEA10 YIF1B FOXS1 SYT15 BDKRB2 EVA1A NUP188 PPP1CA FRMD1 SWAP70 OR6V1 TICAM1 ZNF547 FAM133B MCFD2 NCOA1 ALG13 WDR76 METAP2 SLC12A3 DROSHA OR52E6 EPHA1 ZC3H11A EVI2B CRHR1 GNAT1 ANP32B PLP2 PAX3 H3C12 HERC1 MUC7 ZDHHC24 IRGQ ALDOB ADM2 CREB3L2 QRICH1 SLC6A1 PABPC3 AMBP MON2 ZNF214 CNN3 PLCB4 CSTF3 B3GALT5 CHI3L1 MAN1C1 CEACAM6 KCNC3 RAB14 CIMAP1A UTP20 LMAN2L BHLHE40 LARP6 SLC52A1 NAP1L1 GMEB2 SYTL4 PXYLP1 E2F3 CNBD2 GPR17 CIART ACTR2 BRAT1 MYL10 RXFP1 C22orf31 CSPP1 ARID1A KLHDC7B RLF ZFP69B SPON2 ZNF280B RPP30 DSEL CD79B SARM1 DDX42 ISG20L2 PSMD7 ICA1L COPS2 CDC25A CFAP91 PDPN POFUT2 F2R FCHO1 PTCH1 HCN3 CCDC181 HGSNAT AHDC1 GREB1 ZNF613 ANKRD36B KAT2A ELP3 TMPRSS3 ENTREP3 PGF VPS13D ZC3H4 ESRRB SASH3 MIEF1 ZBED8L CEP57 SLC25A33 ARMCX1 ZNF596 FAM76B ATP2A3 CAMK2A NTHL1 ZNF43 NEUROG3 PRKD3 CDC73 CNTN1 HOMER3 ANKS3 MYF6 NECTIN2 ZNF135 ZNF793 SCYL3 RUNX1 MRAS KAT6A NABP2 PHOX2B GLP1R ALOX12B SGIP1 GON4L SPRY4 LETM1 NDUFS7 MGAM RAX DCAF7 UGP2 IMPDH1 NDOR1 FAM20B RAB33B GFAP MAP2K3 ATXN3L ZEB2 CATSPERG C5orf22 IL5 NOTUM NPRL3 ZNF205 ATP5F1A TUB EVX1 RIC3 ZNF680 PGLYRP1 BMX NNMT TP53 PASD1 SIPA1L3 PSG4 ZNF512B ATP10A DCAF16 TMPRSS15 POU2F3 A4GALT NFIB OR1A1 ZNF273 CNST PROX1 C5orf24 LAMB2 ZNF16 USPL1 ARHGAP35 ZNF772 FOXJ1 HNRNPA2B1 C4BPA AVIL OGDHL ZNF528 SSRP1 MYO9A PRDM7 NFKBIE MAP1S SNX22 SPAG17 ZBTB9 ZNF740 RPS6KA5 NUP42 CAPRIN1 SP5 UHRF2 ZNF347 FUT6 ZNF430 MYH6 INPP4A CHEK1 ERBB4 ALOX12 GALR3 ADGRB1 IGSF9 ZNF562 CHD9 DRD5 CENPQ CETN1 FUT8 ATXN1 CYP4F8 NOD1 CNOT3 DIO1 ZCCHC3 IQSEC3 ZDHHC17 COA3 RPL30 BLMH HNF4A FOXB1 QSOX1 GINS1 ACP2 FUBP1 MIA IL3 ATP6V0A4 CLNS1A ZNF416 PNPLA6 KMT2A DENND3 KIF12 KIF21A SLC22A8 LSM14A ADGRG4 ACTL7B SOX12 GP1BB HACE1 RFX7 UBQLNL ZNF777 ZNF318 TFF2 YTHDF3 SLC51A SPTB ETHE1 PPP4C TFR2 CYP51A1 BLK IFITM1 CASC3 DEF6 LDLRAP1 SRSF2 LSM6 JUN PTK2 KLHL26 EBF3 ZNF627 ZFP64 CEBPD GRIA2 HERC4 HERC5 AKAP5 SLC6A4 SNX13 THOC1 FAM43B SERTAD1 STK11 PTPRS DOK6 CRIP2 MVB12B TMEM44 MAGIX RBM4 JADE1 SOX4 VASN CPSF6 LRRC8A ZFAND5 TMEM217 CREBBP RAD1 BBOF1 FBP1 HOXB8 CYP2R1 GIPR GARRE1 RAB27A TRIM33 ERCC8 RBM10 RASA2 ZRSR2 TLCD3B CEBPG DENND1B CEMP1 AKT1S1 SENP7 HOXA6 ZBTB39 DUSP2 NR4A2 C5AR1 FAM32A MTOR PRP4K MSL2 CYP39A1 OVGP1 TRA2B RCOR2 PTGS2 DLX1 NR4A1 TSLIG1 ST8SIA3 ZNF26 HOXB13 ZNF408 LTF USP34 ZNF571 SLC43A2 ZNF469 EIF2B4 PIAS4 CEBPA PRPSAP2 DOCK8 SDHB ABCA12 NME3 SDF2 NICN1 KHDRBS1 CC2D1A WDR36 PLIN4 MIA3 GPR68 PIP5K1B CLEC1A GPR12 TMEM144 OLA1 BLTP2 DOK3 TSPAN9 TMED9 ZNF638 PRPF6 TMEFF2 DCTPP1 PRPF38B VEPH1 ATRAID USF3 EHF SH3GLB1 ZNF121 TTLL10 TERF2 MYD88 VN1R1 POU5F2 SHCBP1L LEAP2 PHACTR3 FOXD2 ADRM1 CD83 TFAP2A SMC1A

Column: 41419_2023_5788_MOESM3_ESM.txt--Unnamed_46
Caption: on five independent GBM expression datasets for all the human TFs [33] (Supplementary Table **S2**)  Supplementary Table S2
Genes (1051): TCEA2 ALOXE3 KIF1C MECR NCR2 MTFR1 CHRNB2 CFAP298 OPTN RFX7 ATP6V1G1 SERPINA10 USP6 ZBTB20 ZNF232 H4C7 RAP1A PSIP1 ADAM29 GPKOW EML4 TRIM44 KIDINS220 LRRC1 EXD1 NOS3 RSF1 SSH1 PBK FAAP100 OR8D2 RALGAPA1 TCF21 TRPC6 SKIC8 HECTD2 ZNF439 SMCHD1 TSHZ3 DYRK2 NRBP1 CEP57 TATDN2 KBTBD2 NAP1L4 ACD ZFP2 ISCA2 CD1E CHRD VAT1 RAD51 GDF2 KPTN SLC24A1 DDIT4 TSC2 ST6GALNAC1 ANKRD27 PEPD GSK3B FRAS1 HDHD3 INAVA TRIM22 TRMO ADGRG3 AP1M2 ZNF230 PIAS2 SLC25A5 PRSS50 FOXA2 RPRML CSF2 PTK6 MYL1 HES7 STKLD1 RICTOR ZNF573 HOXD1 CDH17 EYA1 XBP1 ABCG5 TNRC6A ZNF345 MDH1B EIF3A ANKRD1 CPNE2 ZNF311 ATP2B3 KRTAP5-1 NXNL1 CHD4 DIP2A EPYC HNRNPA2B1 CREBBP IRS1 PUS1 RCOR1 ZC3HAV1L EIF4EBP2 RNF216 ZNF146 EMP1 MNX1 PARM1 IQGAP1 BPTF VDR G3BP2 PKN3 ARID3B FLRT1 LHFPL2 HNRNPD ZNF136 C1orf116 ANKRD2 MAZ TMEM121B PCDH19 KLHL27 MYOD1 ACP3 TLR6 ZFP28 STAC ZNF688 AP1B1 ANAPC10 SOX10 ATP2A3 GNA15 BRD8 KRI1 CD52 GPR153 HEY2 RND2 TES SLC15A1 CDK14 ZNF875 PODN LYN NEK1 PRRX1 UBAP2L CCNP GPT2 PHF21B ZNF10 CCNA1 R3HCC1L GABRG2 LANCL2 VPS45 WIZ ZNF587 ALPP CSNK2B CEACAM21 B3GNT3 SLC1A5 FOXJ3 TLR5 CYLC1 ZNF44 TCAP ZNF442 UNC13D CXCL11 HMOX1 TGFBI DEPTOR SRPK1 NANOG GLCCI1 CRIP2 ZNF304 PTTG1 SPPL2B PMEPA1 SLC17A1 DLX6 PPEF2 MZF1 SOCS4 DDX59 CBARP CHD1 TAF5L CCBE1 IL4R POU3F3 SUSD5 MYO9A SLFN12 PCBP1 CLK4 CHRM4 GPBP1 PARD3 MED9 FHIP2B ZNF418 PLEKHA6 ANKRD10 KRT24 C2CD4B SPI1 CREB1 AKT1 TENT4B WIPI2 SLC9A8 TRIM46 POLR3GL PCNX4 KDM6B METTL25B FBXL3 DSE CNR1 MYADM RNF208 FKBP4 OR1A1 ESR1 LAIR2 SLC27A4 ZNF133 BLCAP ANKS3 TTI1 HSPA1L PLEKHA7 TPM1 BARX2 ARMCX5 NKX2-1 C8B BCDIN3D KLHL23 NCOA6 CRP RIOK1 TMC6 SMARCA4 FTO ASCL2 PSPC1 BCL7A ZNF429 SOX5 TJAP1 CBLN1 SACK1A ZNF181 RXRB PML MUSTN1 GATAD2A PARP14 SEC23A LRP5 PUM1 LRRC4B ADAM9 KIR2DL4 ERCC3 SLC7A5 TRMT1L CRYAA ZNF772 ANXA4 BARHL1 GTF3C4 REN SOX9 ZNF558 GFRA4 APC2 PTPN11 RIF1 ZNF583 LCE2A HPS5 CYB561 ASXL3 EFCAB14 RIT1 ZNF320 ZNF99 ADAM30 PPIF S100A5 CACNA1A LCT SOX18 TEX10 MAFA MIER3 MBTPS2 ADRA2B PAXIP1 BMP8A TANGO2 ARHGAP24 PAX1 CDHR2 ALKBH2 PLAU FOXP1 AMBN ZDHHC7 BMP2K PHIP MYH10 ARIH1 NOVA1 GJB3 TMEM39A RAD54L PYGO1 CRIPT WDR5B OTP ZNF607 MB21D2 BMS1 VCAM1 STOML2 ADA ACAP1 ACBD4 ZNF160 CHTOP ERVFRD-1 PADI1 ABCC1 JPH3 ZNF443 SPTAN1 UBE2E2 HDHD5 SDC3 SENP6 LTB4R2 NAIF1 BCL2L14 ZDHHC22 CFAP251 ZNF253 KCNAB1 MORN1 KLF1 NUP54 PDCD1 ABHD8 C8G HS3ST3B1 VMA21 DNAI1 TMEM106B SMARCA5 C19orf18 MAP3K9 P3H3 GSPT1 DUSP21 COX6B2 TGM3 GIPC1 DES SAFB ATG2A DLX2 LNX2 CASD1 RGS16 MDFIC GABRA1 LRRC7 TIGD4 NFATC4 GNAI2 B3GNT8 ARAP2 NR1I2 ILF3 MUC17 SLC2A13 TASL ZNF45 PIGQ NLGN3 SYMPK ZNF519 CLIC1 SNAP91 FLNC MAGEA8 HOXC10 ZNF117 ELF4 PAPPA ZNF629 ISLR2 NT5DC1 GLYCTK MRC2 CALML5 TAF2 MXD4 CBL LY6D WDR18 NMU ZNF530 MED13 MANBA HEYL UBE2N TTLL1 GABRG3 NXPE4 ABCA7 SRARP LRP2BP HNRNPM CHRNA2 TSLIG2 ZNF787 COA5 SCUBE3 SYNJ1 ZXDC CDC23 PRDM13 NPVF GLMN ZNF554 PRSS21 SLC29A3 CEP290 MAPKAPK2 BZW1 RNF6 FBL OLIG2 NTN3 RRAD TRIM13 FASN TRIM21 GNG4 MYCBP2 ZNF76 IPCEF1 SPATA32 EHMT1 SPRED2 ACTL8 SLC71A1 LRP6 KDM3A AGAP1 RANBP1 ZNF430 DNPEP CST6 CD302 SLC25A27 SPMIP8 DAZAP1 FAM9B UPF1 B3GNT6 SEC63 TEKT5 ADNP BACH2 ZNF627 GIP ZNF101 ATP6V1G2 CCDC12 ERCC6 RAB6A ACSL1 CUBN PPP1R3D ARHGEF7 ZNF177 KRT13 CYTIP PHF19 NOX1 CDYL SNPH DUSP12 GDF3 CSH2 PTBP2 GRB10 LYRM1 NEK8 BCOR TJP3 TMEM259 GEMIN7 SOX14 PRKCD SPRR1A PRSS22 ATP4A PODXL2 SPRR2D SEMA6A ABCB8 RER1 OTUD7B MRPL42 NCAPG2 ZSCAN26 NFXL1 MLLT10 TOP2B CCDC138 POU4F1 SLC13A2 POGK ZNF709 LRPPRC NFIA SNTB2 ACAD11 TRPM1 LMF2 POLR3G FOXC2 ZC3HAV1 WNT1 GCNT3 OR2AG1 LAT2 CKAP5 ZIC5 DZIP1 EBF4 ACVRL1 GPS1 PLG USP48 PVR EIF4H FCAMR COG5 GNA13 PTN HEMGN GRIN2D ING1 MTFR2 PTGIR TSTD2 RNF121 IKBIP SHBG CIC TBC1D10B GATAD1 AHCYL1 KDM4B EPHA1 NR6A1 SELENOW GPX2 ZNF547 CCDC88C RNFT2 ITGB8 NUTM1 A4GALT PIK3R3 ZNF608 CLGN CHRM2 PTPN6 FAM50A GIMAP4 NXPH4 CACNA2D2 SOX21 MTR ZNF446 SATB1 PSRC1 TRAPPC5 FCER1G HOXA11 UNC13A ZNF700 DDOST EHHADH GALR3 SGCA ZNF141 GFI1B LCMT1 KLHL18 IFI30 PKD2 ARPC3 ZNF579 STAG1 ZFY ELMOD2 PAPSS2 CXCL2 ARF6 TRIB1 EFHD1 SGMS2 PIERCE1 PCK1 UTP14A BARD1 H2AC4 ZC3H12B ACYP2 LTN1 SLC35F6 USP37 RNF10 URB2 CBR4 MAGEA10 POLH IL1RAPL2 KAT7 PDE9A ZNF92 TM9SF1 BRPF1 ZNF667 ZNF415 CCDC92 ZNF491 CAPN2 KRIT1 FRMPD4 HOXC4 DLL3 PRKACA HMGN1 AFF1 KBTBD6 PRP4K C2orf68 GRM4 VGLL1 GHR ZSCAN32 PDIA6 CETN1 SLC22A6 TTC19 ZNF610 VTCN1 SREK1 SP4 GNPTG SCAMP4 ALOX12B ANGPTL5 ALMS1 KCNJ9 SGO2 TSPO2 SETD2 GRIK3 DGCR8 STK38L ARHGEF1 DPYD DZANK1 HRH2 NCAPD3 MRPL2 CNTLN COL5A1 ECPAS KRT83 CDX2 TNPO3 KIAA0408 ABLIM1 TLE5 PRDM8 NSFL1C PRKG1 CCL22 ARPC2 NUP205 MVB12B SNX4 ZNF750 C8orf74 ALLC ABCD4 SCML2 FLI1 MSANTD2 FEM1C METTL3 CRY2 NDUFA5 LGALSL CSPP1 SV2B ZNF333 CDK18 ARB2A BACH1 ZNF805 FUT5 RIOK2 CEMP1 LSM14A HERC2 ZNF195 CPSF1 CSF1 PRKD2 ARMC6 GINS2 DOK5 NTSR2 CXCR5 ACRV1 ARHGAP33 FCSK SHROOM2 ZNF83 NRXN2 NEUROD1 VEZF1 ABCA3 SMAD4 CACNA1B RPS3 EIF5B CTIF MECP2 TULP3 RHOT1 TAF11 ZNF615 WARS2 MON1B MLLT3 LMX1A KDR KCTD13 PTCH2 PDE8B DBF4B SKA2 TRIM15 CRYZ JAKMIP2 FAM20B ZNF746 DET1 SAMD4B PGK1 PUS7L IRX4 TIAM2 ASIC1 ZNF613 BAG3 ZNF155 SCRIB ZNF33B PRRC1 TCF12 APOBEC3F BCL9 PPM1G ARMC1 NFATC3 P3H1 EDC4 ABHD2 NEB PBRM1 OSGIN2 ERCC8 RCVRN CORIN SLC12A5 SH3BP2 IFT140 ZNF211 ZNF599 EP400 ZNF831 GMEB2 HSD3B1 INSL4 WDR27 CHAT AKAP8 SERPINE1 NCR1 ACSBG2 NPAP1 CYB5R1 CDR2L CD46 NDUFA10 CPNE3 GPATCH4 TERT RPL3L CRABP2 LRFN1 TPPP2 TBXT SLC16A9 TMTC4 ZNF574 ITM2A S100A7A OR6Y1 BLOC1S6 MAP3K14 USP1 GRIA2 SHC2 TIGD1 EPS15 NONO SERPINA7 PCGF2 TERF2 RASA2 SLC22A11 LIMD1 PLAT CELF3 CXCR4 CLASRP NRGN RAB25 NINJ2 COQ4 ERN1 MAPK9 MAGEB4 CD82 PHLPP1 EIF3E FOXN1 ATAD5 NLRP2 PBX1 KLHL20 ZNF484 GJC1 SLC6A12 LUZP4 OAS2 KIF21A ICAM3 UNC93A TRIM49 H1-1 ALOX15 NUP35 MTARC1 ZNF264 OR2H2 GRAMD1B SLC25A43 ACTR3B NFE2L3 UBE4A H2AP ABCB5 P2RX2 ZNF267 SF3B2 ZNF236 SLC4A2 ZNF763 HNF4A GABRQ ZNF514 ZNF783 GLRA3 IL33R RAB28 ZNF771 IKBKG ZNF577 MARCKSL1 FZD2 TGFB1 HPN GPR35 ETS2 PTPN13 SST XRCC5 ACTL7A SLC35G2 SPINT2 SEMA4G ZNF785 MEX3C ANP32A KCNK5 FAM193A DENND4B FRMD1 TMEM174 RBAK ADPRH VHLL SH2B1 ADAMTS2 ATP6V0B ASPH LBX1 CDV3 ABL2 TENT5C TAF6L MRPL38 MTHFR ZBED5 TMEM38B OR14C36 TPST2 ZNF660 DCP1A CD4 PHYHD1 CEACAM1 CNOT1 KLK2 ADGRF1 GABPB1 ACAD9 ALPI ZSCAN16 IER5 ATG5 SRR MED13L HIC1 FAM89A DPP9 PLIN2 NUDT1 MAVS JDP2 ZNF710 PRPF39 CCN2 SETD5 PACSIN3 RBM39 ZNF266 ZNF180 HNRNPUL2 ZBTB11 GLA KCTD3 FIP1L1 TEAD2 KCNJ5 EMSY SALL2 MRPS34 TMEM101 NKX3-2 FIGN IFRD1 PRPF6 YTHDF2 CLIP3 TRIM62 QDPR CTNNB1 FITM1 ZNF816 COPB2 BCAN RREB1 PPP3CA KRTAP2-4 TADA2A HARS2 PNMA1 FAM32A AGRN BOP1 PCMTD2 MOB1A BCL2L12 TRAFD1 POU3F2 SLC25A37 OGA OTUD7A GDF9 USP42 HOOK2 RBM4B ZNF584 ST3GAL3 RAD21 ADORA3 FBXO11 HSD11B2 ANKIB1 FOXRED2 TTC21B ELF2 GPR150 ZNF597 LRRC14 CLP1 FRRS1 PGBD4 LIN9 IRX2 NUP188 KIF3A MAF1 JAM3

Column: 41419_2023_5788_MOESM3_ESM.txt--Unnamed_47
Caption: on five independent GBM expression datasets for all the human TFs [33] (Supplementary Table **S2**)  Supplementary Table S2
Genes (1051): LTK ANKRA2 FGF18 GPR101 ZNF141 SLC25A17 MAGEE1 MTHFR CYTL1 SLC30A9 TTL ZNF256 PDGFC ZIC1 B4GALT5 PTBP1 LRRC37B ST7 ZKSCAN8 UPF1 ILF3 PPP1R3B WRAP73 CETN3 OBSCN CALCOCO1 ATP2B2 GPR25 MESP2 THEM6 MASP1 ACSL5 ADAM10 FRAT1 CNR2 ZNF253 ARPC1B IFNL1 ADRB1 SNX12 RPS24 SYTL4 MARCKSL1 KIF3A TRIM26 PIK3IP1 CREB3L1 SARDH VGLL2 ZNF682 ZNF521 TOPBP1 PCGF2 TBPL1 TROAP ATF7IP2 LTA4H CHRM4 SLC2A3 RXFP3 ID3 PPP1CC DMBT1 MARF1 HEXIM2 BCL2 WWP2 LRRC14 KAZALD1 NIPSNAP2 MCM7 MED24 RNF114 RBBP6 ZNF195 DCANP1 DENND4B APOB OR2AE1 EWSR1 IL27RA VWCE DHX38 HUWE1 ME2 FLT3LG SMAD7 NUF2 USP38 RIMKLB SULT2A1 SACK1E AP2M1 CTSV NRF1 ZPR1 POLR2F LSM14A OR6B1 ZC3H10 ATRN PPM1H ZNF777 HLX SP4 DYNC2I1 VANGL2 CACNG8 LRP5 GABRP HNRNPM TDRKH CETP CFP PPM1E KCTD15 SETD2 NPRL3 DTX2 SOX12 CHRNA3 BARX1 CCM2 HIPK1 GTF2I ZNF558 CDC42EP1 LARS1 PNMA8A SLC14A2 MCC NAMPT RBP5 E2F3 CLEC4M GPNMB NFXL1 NANOG SH3D19 CDCA7 TEK CAPG BTN1A1 ZNF585A RRAGB SLC47A2 RBM26 CHST10 OR8D1 SASS6 DES NOL11 CLC SLCO1C1 TPSG1 PHKG1 EDN1 BBS1 LMNTD2 NR3C1 IDUA ATF7IP ATP8B1 ESRP2 POU3F2 ATP8A2 ZNF367 SLC2A8 NAT8 KLHL17 PPP1R15B CKAP2L MPV17 FYN GSC2 NETO2 RAB3D GAB1 PRELID2 TRIM21 SMARCB1 ZNF667 KCNQ2 ZNF432 EMP3 PRDM13 ANKRD46 CARMIL2 WIZ TICAM1 ZEB1 AVP VCPKMT EPHB2 SRP72 RSBN1L DMXL2 BARHL2 MOB3A JUNB SLC6A7 ATAD2B EGLN1 SSTR3 ZNF445 TMEM161A H1-0 KCNQ1 ZNF148 ADAM30 LRP11 ZBTB44 ANKIB1 RARG RNF25 CTNNA2 CXCR5 MMP23B CERK ZNF562 MBTPS1 IPO8 ACIN1 VNN1 INHBC RASD1 PTTG2 PARP2 KCNC2 MYBBP1A CTCFL ANGPT2 KEL ZNF528 MATN1 MEIS1 POSTN FAM221A ETV7 PTPRZ1 ASAP3 ABHD14B DLGAP3 ZNF160 KCNH6 INTS6 SIGLEC6 HMGB1 GPR20 TUG1 NTSR2 MPPED2 THAP9 MS4A1 ADAM15 F3 ERCC8 KIAA0825 C4BPB ZNF142 PDCD5 SLC16A6 IKBIP GRIN1 DZIP1L VMA21 KLF9 LRRC4 SLC27A5 PRODH GALR3 VPS54 PPARG PRPS1 RFC5 PTCHD1 CCNH LRRC42 YY1 MBL2 FNDC3A ERF KLK2 POC1B ZKSCAN1 SLX4 FCF1 RPS5 ATP6V0E1 LGI2 PLA2G1B LRRC37A3 ROBO1 PLTP PLD4 PAXBP1 TRIM28 EIF4EBP1 SRSF4 KIF16B GGT7 NUFIP1 GPS1 CADM4 PPFIA1 FAM110A SERPINB3 KCNH8 ERP27 KRT81 MIEF1 ACAT1 ETV5 CENPA SAFB2 RLN1 TMEM68 BAIAP3 KLK13 TNNI1 PHRF1 TADA1 FZD3 SMC4 PCDHB7 ALOX15 LIMK1 PFKFB3 MAGEC1 WNT10B MUC5AC SLC47A1 ZNF708 MRGPRX3 CDK20 MTG2 PTPN4 KRT16 RBM25 ADAM7 CDH12 CTCF ACVR1 SMN1 H1-1 GLP1R ZNF420 GNG4 C5AR1 KDM1B TNFRSF13C IQSEC3 UCK1 KIF11 MYOG ZNF582 GPA33 STK35 PADI1 QRICH2 PHF21A ACTL7A MFHAS1 ZNF433 SMAD1 ZBTB26 CD6 GINS4 ZNF677 EPCAM MAP2K6 UGT8 KAT6B NEU2 GAL3ST2 WWTR1 APBA3 TMEM119 KLK4 ADM2 ITFG1 UVSSA AFF3 ELL2 DCAF1 NUDCD2 ZBTB11 GSC DNMT3A SLC39A8 PKLR KCND2 APOF TRIM31 GPC3 ALG12 GRIN2D E2F8 ZBTB40 HOOK2 SLC26A3 JSRP1 ZNF614 NPM2 SCNN1A EBNA1BP2 CGGBP1 ZNF320 CARF SNW1 ZZZ3 SLU7 MEF2D C2orf42 UQCR11 NF1 IKZF2 WDR81 GPR156 EXTL2 NACC1 TMED7 CEACAM7 YAE1 CYP27B1 ADCY4 TCIRG1 NELFCD ZNF492 NR1H2 ADAD1 CHERP PES1 MAP2K7 FSCN3 ZNF675 SMARCA2 IPO5 PRAMEF8 SH2B3 DENND1C CALML5 HK2 ELANE ATP12A MCCC1 TNRC6C DEDD2 BDKRB1 SH3BGRL3 SLC5A6 MPHOSPH10 SDK2 SP100 RNF220 EPPIN GKN1 MLXIPL ZNF624 CCSER2 NELFA HNF1A CSF2 REM1 SOX2 RBM43 SEMA6A KIF18B GTF3C5 TAPT1 NFIB GBE1 ZNRF4 ITGB2 STARD3 PIGZ SOX4 TRHR ZBTB3 GOLIM4 FDPS RELCH TMEM182 ANXA9 UPK2 ECM2 USP8 KLRC1 PARD6G TOR1AIP1 KCNG3 MUC5B RNF183 MBD1 LRATD2 C1orf105 HAGH NRL PTK2B DROSHA ANGPT4 SKI HIGD2A KRT12 MVP AASS IREB2 ZDHHC9 HOXC11 RAB40C KIF2C PLXNA4 CASKIN2 CSNK2A1 ENY2 CTU1 RCE1 CNGA2 RUNDC3A NCR2 YWHAE GFPT1 TRIM36 FCN2 MC5R BARX2 ABCB8 CHD7 RSPH6A TENT5B CST9 WBP11 SRBD1 ACAN ZWINT NR0B1 SLC7A1 LHX1 EIF3A TP53BP2 SS18L1 TRRAP PRR15 SPEN ZNF610 LPCAT3 MED28 TAS2R10 DOK5 DDX52 NOM1 XPO7 CUL4A SPINT2 ALX3 MROH8 GGCX CAVIN1 MCAT FIGLA TPBG H1-6 ZBTB18 CAST TMEM255A SH2D3A ZNF525 SOX6 COL4A3 DEF6 NIBAN1 TOP6BL HNRNPH2 CHRNB3 PPM1L EVI5L SLC30A7 ZNF613 OPRD1 VPS53 GBP5 DNAAF5 PLAUR AQP2 RASSF9 IGF2BP3 YPEL4 ARHGEF11 UGT3A1 TBC1D2B ALDH4A1 GLA PALB2 FICD MRM2 CEBPE STBD1 AGPAT2 COLEC10 EPHA1 BMP10 PXYLP1 FOXI1 RBM5 TTC19 WASF1 ZNF182 SPTBN2 CSF2RB PROCA1 SLC32A1 GADD45B MYC AKAP11 S100A4 C2CD4C ZNF345 PAPLN VPS45 ARHGEF18 ZNF143 ZNF121 MID1 NKG7 LYPD3 NCOA4 PHF2 VIM GIPC2 DUSP11 AFAP1L1 GPR137C CDC42 ZNF442 ZNF202 TAF3 HMG20A CNIH1 IRF4 TMEM145 EP400 LHX5 NUDT10 IFT20 MAPKAP1 HIRA SHISA2 HEATR1 NAA16 SOX1 CHRND ATF3 ERCC6 BPIFA3 RHBDL1 SMARCD1 COQ8B ARMCX6 C10orf88 PTH2 C1orf115 PUM1 MCUB WNT5A EFS ERCC3 STYK1 PRRG3 RPUSD2 SYNRG FGF19 UNC93B1 KCNQ4 TIMM17B ASPM MEOX2 COL5A2 CCDC106 CSRP3 TREH BCORL1 NOTCH1 NMT1 PLSCR1 RAPGEF6 CA1 ALPP GATD1 PURG CBLB FGFR3 COL8A2 DYDC2 BCL2A1 MTM1 AP1G2 FARSB ZNF208 GSK3B ZBTB35 PAX3 PRR15L EXOSC10 ANAPC10 SP1 LRRC31 GPR153 SFTPA2 MED14 PRM1 IFT81 ZNF792 EXOC5 DOHH TRAF3 LCN12 LCT CNTRL ADGRG1 GPSM2 ZNF235 TMEM126B DNA2 HLA-DPB1 CACNG1 GYPB JUP ZNF596 FOXK2 GPR157 PHLPP1 GAK EPC2 KLHL9 TTC22 TBC1D5 ZNF586 ACLY ESR1 ZFP36L2 MAS1L METTL25B HTATIP2 CSRNP2 REL MAGEA10 NPBWR2 UGT2B15 HNRNPH1 FZD9 PSMC2 SHTN1 PACSIN1 KLF12 TM9SF3 MYSM1 LEO1 SYP SERPINA7 TMEM268 PLP2 GLIS3 ANKS6 CILK1 MSANTD2 MEX3A ZNF223 SIKE1 ACAP1 DCLRE1C TNIP1 USP47 ZSCAN26 GPAT4 GPRASP3 OXCT2 ZSWIM1 JOSD2 RALGPS1 B3GNT4 RAB38 ZNF507 DHX9 SETBP1 ZNF154 RFX7 ATP6V1G1 PRPSAP2 VTN EVA1A LMX1B FANCG RPL3L ZNF354A ZNF221 KNG1 IKZF5 UBXN2A MAP4K3 ZNF439 FOXC2 ASF1A GPX2 HOXD12 ARVCF AMN DHX34 PPP2R5B CACNA1C RTKN SLC4A1AP PRRC2B ZNF615 CD53 PLPP7 RRBP1 RCSD1 ATP4A HIF1A IMPDH2 GPR150 CASC3 REPIN1 PBX1 CSPP1 HEPH BCLAF1 RBM12B FAM193A DIXDC1 RCOR3 PABIR1 TTC33 TTC7A PTPMT1 GIPR CHRNG KCNT2 PHC1 TCF15 SIX2 SCAND3 ZNF180 ADAM9 GMEB2 ATF5 SPRYD3 ZNF551 BRCC3 NCOA1 NCKAP1 CDH7 MAGEB2 SLITRK2 RPS15 STIM1 TBCE CCNT2 PKD1 ADAM32 POGZ PDE8A GTF2IRD2 DLG5 ZMYND11 CDK7 ZNF22 CCDC63 BNIP2 CLASP2 SETDB1 HNRNPUL1 PHGDH DNAJB12 GLI4 CACNA1B DOCK1 YBX3 DPP6 MARCO DBN1 NOVA1 GLRX2 CDC23 WDFY3 PCNX1 CNOT3 ZNF565 CLIC3 ZNF75A BLOC1S6 ZZEF1 RTEL1 RNF138 ZNF211 UBALD1 PIK3R1 PTCH1 ZNF510 GATA2 RBM19 SCAF11 SPDEF KIF21B TRIP6 ESF1 EIF2B1 NR5A1 GGT1 CCND2 VGLL4 PNPLA2 RNASE1 TSPYL1 UBE2K SHOC2 DNAAF1 MYCBP2 DPY19L1 WT1 PAPOLA PNLIPRP1 FOLR3 RPF1 FBXW2 KLK12 ADAMTSL2 RNF4 ATG5 SLC33A1 MEF2B CCDC82 TM4SF5 KRT79 ARHGEF10L LAMB2 UAP1L1 WNT2 DNASE2 MIDN CSTF2 MPL PRR4 CSF1R ZNF611 TMEM132B ITSN2 ELP1 KIF12 L3MBTL1 HNRNPA2B1 S100A11 LEAP2 DDX46 SCGB2A1 CIZ1 MED13 TERF2 SS18L2 BCHE FCGR1A TRUB2 HORMAD1 NUP160 RARS2 BIN2 ZSWIM3 MEIG1 HLCS ZNF623 TRIM37 BRINP2 CCNL1 NXPH1 ARSJ AMER1 F7 SHOX2 SNRNP48 MIEF2 CCDC66 CACNA1I GHITM ABI2 CHRNA4 APOE ADGRB2 LRRC8A ADSS2 ZNF410 WASHC4 BEST2 NEU4 ZNF786 RAB11B NUDT16L1 PANK3 SALL3 MYOD1 MGAM CIDEB VTCN1 DCLRE1A NCBP1 CUTC GABRG1 NLRX1 ADGRL3 PER1 ARID1A OR5J2 ARFGAP1 ARHGAP35 NPEPPS TRAF3IP3 CIAO3 WIPI2 ZNF260 BTBD1 NABP2 KISS1R EIF6 CNOT2 KCNE3 PARP14 ALS2CL ZFP1 RPL19 SLC41A1 TRMT5 ZNF527 ZNF625 PLA2G2F SULT1E1 ZNF20 PNPLA3 ZNF391 RFX3 N4BP2 ELP4 DGCR6L DLGAP2 CATSPERT BCAS4 DSC1 DSE CCDC69 ZNF177 PGM2L1 CTBP2 CSRP2

Column: 41419_2023_5788_MOESM3_ESM.txt--Unnamed_48
Caption: on five independent GBM expression datasets for all the human TFs [33] (Supplementary Table **S2**)  Supplementary Table S2
Genes (1025): SAA1 ZNF721 DEK ALDH7A1 MAGOH ACTB NCEH1 KYNU ZNF551 CTSE BCL2L14 PKNOX2 HNRNPUL1 AP1B1 ABI1 PTPN21 RAB3IL1 ATP1B1 SPRED1 ANKZF1 ARPC5 USP7 CHMP1A B4GALT2 KIZ PAX3 FIZ1 GPR135 MYO1C WWC3 NKX2-5 CREBBP PPP6C HNF4A F2RL3 SLC35E1 EIF1AX ALDH1A1 LNX1 ZBTB4 ZNF630 MORC1 RBBP4 ZNRF4 CHRNE SLC31A1 RELCH PPP1R15B HSBP1 ASPRV1 SRSF9 DROSHA TTLL9 ODR4 MNDA RBPJ NCKAP5 RBBP8 NCAPD3 KATNBL1 E2F7 MYH7 RIMS2 PPP6R3 PTX3 DDX27 ZNF766 MKRN3 GABRD NR0B1 PURG FOXI1 ZDHHC22 CAPRIN1 INSL3 MAP3K9 IDO1 NPRL2 FGFBP3 CTSD PTPRA TTI1 WASL ABCC2 RASSF4 AHCYL1 MAP2K4 ACTL8 GPR153 JAK3 AVPR1A IBTK IL36A SUGP2 MEOX2 CLCA1 HBP1 HSF2 GPR25 CPA2 ESRP1 PHYHD1 ANKRD13B TLR5 MS4A3 BIVM ZIK1 MRFAP1L1 ZNF77 SERINC1 KPTN SMAD5 CDK5RAP3 NUSAP1 PARP10 LAMA5 OR2W1 SEC23A CEMP1 TMEM174 ZNF559 SLC2A13 LRRC3 MTSS1 KCNV2 ZNF761 TREH GPR150 GPA33 SENP7 ERP27 C20orf141 INAVA ANKRD46 HAUS2 ZNF248 PTPN6 TNKS2 CXCR5 CEP57 CEP70 POLRMT ZKSCAN2 PROM1 C1QL1 ERCC8 ZNF142 PTH2 TIMP1 TYK2 KIF20A KRT13 IRF2BPL ZNF101 BCR RBPJL HYAL2 RIPOR1 MYNN XKR6 KRT33A CCDC7 NUDT14 TMPRSS6 HOXA6 PPP1R1A ADAMTS9 FRYL ATN1 ADRA1B NFKBIL1 TEX13A LUC7L3 NHLH1 PI16 TMEM147 ATAD5 TNFRSF1A SERPINB3 ANXA2 CDK13 CDK5 SCAND3 RANBP2 SACM1L LDLR C7 ALLC CSNK1A1L SEMA6A DTWD1 KIF21B DKKL1 LYG1 ZNF682 INTS2 ZFPM1 ZNF709 DYRK2 AGR2 ATOH1 NKX2-1 ZNF662 CASR MIEF1 GPR119 ABCC10 TTC23 TSC1 CD69 PDCL SMAD4 DMRTA2 PRAM1 CDC25A PSMC2 CFD TAF4 CHP2 LZTS1 TSPAN3 MAGI2 WAS ARPC1B BTAF1 VBP1 MLST8 TOGARAM1 MAP9 ALDH3A1 ILF3 PTK2 SERPINB4 GJA1 IKZF1 PRRT1 KRT34 NPAS3 CHMP2A SPDEF ZNF195 ZNF75D EIF3G PEX19 TYMP FTCD KLRC4 TRPM5 ZNF75A SMARCC2 RBFOX3 LMAN1L ZNF284 SECISBP2 SOX12 SERPINB5 SIPA1 HINFP HES1 ACIN1 EIF3F ELOF1 H1-2 SHD STIL ATG12 AKAP8 SOX14 NDUFA5 MED29 MCAT SGO1 MED23 VAMP5 SLC10A4 H3C12 DBH ZNF37A FGF12 MAGEC2 BEST4 PLEKHM1 KIR3DL3 HEXIM1 GOT1L1 KREMEN2 ZC3H11D AVP ANKS4B PHF1 VASH1 MID1 TGFBI MED1 GCNT2 DGKA SLC28A2 TGFBRAP1 SACK1B EPHB2 ANP32A ZNF488 PARM1 CDCA2 GNRHR S100A4 CALCRL H1-3 HAND1 CPSF1 TMEM143 MCUB SHC3 CLDN23 MAGEC1 HES2 DYRK1A SLC6A3 PDCL2 NFYA ARIH2 NUP62 PLD3 PIAS4 GRM6 VPS45 XYLT2 ZNF7 SNRPE SYP ZBTB35 RNF213 NFE2L1 HAND2 INTS1 SETD5 PRG2 RPL15 UGT3A1 MORN1 GPC2 PTK7 PCDHB7 PTAFR ALKBH6 LUZP2 FAU CACNA2D2 BABAM1 WHRN GJC1 FANCD2OS SUGP1 FDFT1 POGK EMP2 ZNF426 SIK2 SOX2 LYZL4 GNRH2 ALDOB ZBTB41 IRGC ZFP69B AGO1 CACNG6 BSN CUL4B CSTF1 TMEM132D ADRA2B HIC1 ABCF2 AVPR2 YWHAE SEZ6L F10 YTHDC1 ZNF107 ZNF653 ZNF283 YPEL3 TBX3 PPWD1 FBXO7 RELB ZNF497 SH2D3A DBT BIK SLC50A1 CAVIN1 LYST DSCAM STX17 IRS4 AIDA GMEB1 ZNF784 ADM2 ADGRG6 ZNF225 PHYKPL ACSL3 HAUS3 HTR7 BTG3 BRDT NEUROD6 EHMT2 LCP2 RALY ZNF441 APC2 ELAVL1 CNOT3 FERMT2 MMUT SLC12A6 CRB1 ESX1 JUP PNPLA6 CHRNB4 COL1A1 ZNF669 TWSG1 CREB1 SLAMF7 PROX1 CARD18 GPRC5A TECTB TRDMT1 LTBP1 FGR THPO PFKFB1 CELF1 OR51D1 ANAPC2 TESMIN THOC1 AGPAT5 SNCAIP RNASE7 PTOV1 NLE1 SPTAN1 RARG RANBP3 ZBTB40 MUC6 SH2D1A HCN4 ARMC7 C3orf70 NUP153 SPINT1 KIFBP MSANTD2 TAF1C ZNF180 EPO ZNF585A XRN1 PPFIA1 HHLA1 MELK DNAAF2 ALX3 ZNF510 ZNF529 PEF1 ATOSA COL5A2 NMNAT3 EIF4H SOX18 SCO2 KIF27 STMN1 LGALS7 GJA3 AKTIP PIK3CB ZNF236 BDKRB1 CDSN TUBGCP3 PADI3 NPAT RSBN1 ARID4A DUS2 SOX11 SRPK1 BATF2 ZIC1 SOX9 AOX1 MEX3A COIL ADAMTSL3 SCNN1A VIL1 PRKAA2 ZSCAN12 BEST3 JPH2 GLMP CNOT1 CHRM2 GTPBP2 ZNF610 FBXO5 RAMP2 RNPS1 COX17 CYP4F8 PDGFB BAD KAT6B MMP17 ZBTB43 TIGD1 NFATC1 NPY2R STAT2 SRRT TLE3 NTF3 TOR2A ZNF568 GRID1 ZNF286A ZNF671 SAMD4B JRK RHAG CDKN2D VGLL3 LRRC8E ZNF317 WIZ NSD3 SGCA ZNF546 ZNF385A DYNC1I1 CRP CLDN1 SIX3 SPART CSAD PRDM7 CDC34 ILKAP INS ZNF354A OTUD7A SEMA3A DENND5B TMEM181 UBR3 ZNF596 AP1M2 MIER3 STAM2 SLC4A1 PPP1R13L ZNF558 CRABP2 DRD4 ATM FAM204A TICAM1 THEMIS TENM1 ZNF44 ZNF320 PALB2 C11orf24 NRP1 CLASRP FSD1 GKN2 JMJD4 CD4 GPR157 ARHGAP33 PCIF1 DPYSL3 LPAR6 ERCC5 DAZAP2 LRRC32 PLA2G3 TRAF2 APOBEC3C CHTOP GSTCD ZYX HPCA INTS8 BCL9 SSBP1 MYT1 FNIP1 PIP4P1 NCAPH JMJD1C ZNF649 VASH2 HBZ BLM ZC3H7B ZNF22 C19orf18 KLF15 MYOD1 COL15A1 NCSTN SMC5 TUBA1A FBXO11 AKAP8L PLAA SLC6A16 ORAI3 PREB MRPL10 STRADA CACNG7 ARL6IP6 CCDC93 AMHR2 ZNF512B BICRAL RAPGEF4 SLC1A6 INTS3 CILP2 BHLHE40 PTPRCAP CHRNA2 SLC5A7 CEBPB FBXO42 GSC OXSM UBE2D2 GFRA4 ZNF25 LRRN1 FAM241A MAEA AAK1 BRINP2 USE1 H2AP CMTR1 BPTF ARMC1 NTSR1 ZBTB20 KLRC2 PRSS8 CHMP4A ZBTB33 SNRNP200 CSMD3 SKA1 COL19A1 SLC46A3 DSG1 KARS1 HP1BP3 EI24 TEPSIN CDCA3 ZNF260 APOBEC3D AASS DOK2 KDELR3 ATXN2 EGFR RHOBTB2 ABRAXAS2 NASP ALG12 PELI2 ZKSCAN5 MRE11 ZBTB18 MTCL2 CDC5L HILPDA NOP53 MRC2 ARL1 ENTPD4 ZNF425 TUBG2 RTF1 PLEKHA7 CLDN4 CHRNA4 ACTRT3 EEF1A1 F13A1 CLDN9 TAF7 ZNF45 FBXL18 SEL1L RBAK SLC7A6 ZNF143 PGPEP1 NEU3 MORC3 LHFPL3 CENPE TMEM185B CACNA1E OLFML2B ZNF462 BAZ1A MYF6 PYGL C2CD4B ADAMTSL4 HNRNPK GLUL TBCB LILRB1 CHRNB3 GNGT1 SNRNP25 METAP2 DCUN1D2 PDS5B TFAP2C CTPS1 SCN3B LTBP3 SZT2 PIK3R1 ARHGAP45 H4C6 ITGAL PTBP3 SMARCA4 ZNF675 C2CD2 ZNF221 FBXO33 LARGE1 CD14 ETNPPL WDR38 CEP170B CEBPZ TBXA2R EIF5 SERPINH1 RIPPLY1 ALOXE3 ZNF408 LRRC4 SLC17A3 EIF2AK2 NDUFB10 PARP9 CCL24 C11orf16 VMAC ZFHX4 MSL2 RORA CYP17A1 ANKRD17 ZNF268 H1-7 ADAMTS6 CELA3A COL4A6 QSER1 FZR1 ZNF417 MKX SETBP1 HSPA12B PXDN BTNL2 RBM27 TIMM13 MOGAT3 RFX2 TMED1 BPNT1 CALM3 DOHH ZNF540 NSMAF VPS4A MOSPD1 TAS2R19 MGST2 LAMC3 PRRC2B FOXA1 SPSB2 GDF3 DENR RPS6KC1 PUS7L DCAF10 SCRG1 CLIC1 STT3A TAOK3 ZNF629 DARS1 DCLRE1C BTBD9 SMAD1 ZZEF1 TXNDC5 MTHFD1 AKR1A1 WFIKKN1 FBXO22 NMI CDC42BPA AMZ1 CENPH CEACAM6 HCN2 NFATC4 SHC1 PDE6C UGT2B15 HMGB1 ZFP36 REPIN1 TRPV4 ZNF562 EHD4 GOLM1 CAMK2N2 DNAJC27 ZNF227 FOXG1 COL6A2 PALLD FAM181B DPF1 OR10J1 MAGED4B STMN2 SPN CNIH1 PRRC2C ZNF217 NHERF1 ESCO1 ZNF202 CARD14 CEP43 HOXC6 PKD1L2 CTCF TMEM259 CCDC59 POLR2I IER3 ADCY6 HDAC5 PRPF38B S100PBP ZNF485 GPATCH2 MYOG SLC47A2 PCSK6 PLA2G4D DPP3 PKP1 GSDMB GABRB1 MMP2 ESRRB WDFY4 SYDE1 TEAD3 BICRA NKTR RFC1 BORCS6 EMP3 LNX2 MPHOSPH8 RNGTT TNFRSF17 GFRA1 XIAP BTNL3 GAGE1 MEF2B ZNF117 ZNF599 EXO5 ZNF277 SARS2 ASIC1 BCL2L10 BCL2L11 LMTK1 ZC2HC1A GRIN2D SEC14L4 ZNF189 ARHGAP18 TMPRSS11B GARIN4 SRSF4 ACTR6 KIF14 FLT3 CCL25 CACNA1C PNN ZNF175 GSDME NPR3 ABCD3 HMOX1 RRP15 COL8A1 PCDHB15 MTX3 ADAMTS13 TMEM161A AGRP AKAP13 TMEM169 SLC25A22 ARHGEF1 SMYD5 DRC1 RBM34 MFSD11 POLD4 KIDINS220 TAT CBX4 REV1 ESF1 VDR OPRM1 ZBTB7A TOPBP1 NUP188 GGT1 CD3G NUDT3 STARD10 ARHGAP35 P4HA3 PYCARD CTSL LIM2 ZNF416 TEP1 ZNF311 ENPP2 MAGEA8 DEDD2 KCNQ4 MYH4 FOXB1 EWSR1 SLC6A14 GLYAT LSM6 PSMB10 L3MBTL1 NR4A1 TMEM39A DEFA5 HOXA9 ABO RPS6KB1 CSNK1G2 SARDH SLC20A2 JAM2 CLDN11 GATAD1 SMG1 ACOX3 SPO11 SLC25A15 DMXL2 FAM193A CNGA1 MEGF8 LRP5 ADAMTS12 LSM14B CNR2 PCF11 FKBP15 POGZ RPS13 TDG SOX4 SIAH1 CELA2B TMEM9 LYSMD2
